Paper: PMC12604616
Source: Rummagene, which extracts columns of genes from supplementary tables. Genes are given as human symbols even where the study used another organism, and not in the table's order.

Column: RA-015-D5RA07966G.nxml-Table_4-Target_spot
Genes (9): EGFR, SRC, AKT1, PARP1, ESR1, CCND1, MTOR, BCL2, MMP9
